Paper: PMC6329466
Source: Rummagene, which extracts columns of genes from supplementary tables. Genes are given as human symbols even where the study used another organism, and not in the table's order.

Column: v1.xml--No_of_Samples_Presenting
Genes (44): PIK3R1, KIT, JAK2, PDGFRB, MDM2, RAF1, ATM, ERBB3, CDK6, BRAF, NRAS, RB1, CDKN2C, DDR2, TSC2, CCND1, HRAS, FLT4, PTEN, RPTOR, CCND2, CDKN2B, FGFR4, KDR, EGFR, PDGFRA, CDKN2A, FLT3, JAK3, TP53, CCNE1, FGFR3, STK11, MTOR, FGFR1, FLT1, KRAS, NF2, ERBB2, PIK3CA, NF1, FGFR2, JAK1, CDK4
